Gene lists read by software from the paper's tables and supplementary files (Rummagene). Names were converted to human gene symbols, whatever the organism studied; row order is not kept.

Genes (2191): A2M, AADAT, AAK1, AARS1, AARS2, AASS, ABAT, ABCA1, ABCB1, ABCB11, ABCC1, ABCC2, ABCC3, ABCC4, ABCC5, ABCC8, ABCC9, ABCD1, ABCG1, ABCG2, ABHD12, ABHD16A, ABL1, ABL2, ABO, ACAA1, ACACA, ACACB, ACAD8, ACADM, ACADS, ACADSB, ACAN, ACAT1, ACAT2, ACE, ACE2, ACHE, ACOX1, ACP1, ACP3, ACSL1, ACSL3, ACSL4, ACSS1, ACSS2, ACTA1, ACTR2, ACTR3, ACVR1, ACVR1B, ACVR2A, ACVR2B, ACVRL1, ACY1, ACY3, ADA, ADAM10, ADAM12, ADAM17, ADAM28, ADAM33, ADAM9, ADAMTS4, ADAMTS5, ADCY1, ADCY2, ADCY5, ADH1A, ADH1B, ADH1C, ADH4, ADH5, ADH7, ADK, ADORA1, ADORA2A, ADORA2B, ADORA3, ADRA1A, ADRA1B, ADRA1D, ADRA2A, ADRA2B, ADRA2C, ADRB1, ADRB2, ADRB3, ADSS1, ADSS2, AFG3L2, AGL, AGTR1, AGTR2, AGXT, AGXT2, AHCY, AHR, AIFM1, AKR1A1, AKR1B1, AKR1B10, AKR1C1, AKR1C2, AKR1C3, AKR1C4, AKR1D1, AKT1, AKT2, AKT3, ALAD, ALAS1, ALAS2, ALB, ALDH18A1, ALDH1A1, ALDH1A2, ALDH1A3, ALDH1B1, ALDH1L1, ALDH2, ALDH3A1, ALDH3A2, ALDH3B1, ALDH3B2, ALDH4A1, ALDH5A1, ALDH6A1, ALDH7A1, ALDH9A1, ALDOA, ALK, ALKBH2, ALKBH3, ALOX12, ALOX15, ALOX5, ALOX5AP, ALPG, ALPP, AMBP, AMD1, AMHR2, AMN, AMT, AMY1A, AMY2A, ANG, ANKK1, ANPEP, ANXA1, ANXA2, AOC1, AOC3, AOX1, APAF1, APEX1, APOE, APOH, APP, APRT, AQP1, AR, ARAF, ARF1, ARF4, ARF6, ARG1, ARG2, ARL5A, ARPC1B, ARPC2, ARPC3, ARPC4, ARPC5, ARSD, ART1, ASGR2, ASIC1, ASIC2, ASL, ASMT, ASNS, ASPA, ASPH, ASRGL1, ASS1, ATIC, ATOX1, ATP1A1, ATP2A1, ATP2C1, ATP5F1A, ATP5F1B, ATP5F1C, ATP5F1D, ATP6V1A, ATP6V1B2, ATP6V1D, ATP8A1, ATR, AURKA, AURKB, AURKC, AVP, AVPR1A, AVPR1B, AVPR2, AXIN1, AXL, AZGP1, AZIN2, AZU1, B2M, B3GAT1, B3GAT3, B4GALT1, B4GALT2, B4GALT3, B4GALT4, BAAT, BACE1, BAG1, BBOX1, BCAT1, BCAT2, BCHE, BCL2, BCL2L1, BDH1, BDKRB2, BEX3, BGLAP, BHMT, BHMT2, BIRC5, BLK, BLM, BLVRA, BLVRB, BMP1, BMP2K, BMP4, BMPR1A, BMPR1B, BMPR2, BMX, BPHL, BRAF, BRD2, BRD3, BRD4, BRSK1, BRSK2, BST1, BTK, C1QA, C1QB, C1QC, C1R, C1S, C8G, CA1, CA10, CA11, CA12, CA13, CA14, CA2, CA3, CA4, CA5A, CA5B, CA6, CA7, CA8, CA9, CACNA1A, CACNA1B, CACNA1C, CACNA1D, CACNA1F, CACNA1G, CACNA1H, CACNA1I, CACNA1S, CACNA2D1, CACNA2D2, CACNA2D3, CACNB1, CACNB2, CACNB3, CACNB4, CACNG1, CAD, CALCR, CALM1, CALR, CALY, CAMK1, CAMK1D, CAMK1G, CAMK2A, CAMK2B, CAMK2D, CAMK2G, CAMK4, CAMKK1, CAMKK2, CAMLG, CANT1, CANX, CAPNS1, CARS1, CARS2, CARTPT, CASK, CASP1, CASP2, CASP3, CASP7, CASR, CAST, CAT, CATSPER1, CATSPER2, CATSPER3, CATSPER4, CAVIN4, CBR1, CBS, CCL2, CCL8, CCN3, CCNA2, CCNB1, CCND1, CCR1, CCR2, CCR4, CCR5, CCR8, CD1A, CD2, CD209, CD247, CD33, CD3D, CD3E, CD3G, CD4, CD44, CD46, CD52, CD80, CD86, CDC25B, CDC42BPA, CDC42BPB, CDC42BPG, CDC7, CDH5, CDIPT, CDK1, CDK11A, CDK11B, CDK13, CDK14, CDK15, CDK16, CDK17, CDK18, CDK19, CDK2, CDK3, CDK4, CDK5, CDK5R1, CDK6, CDK7, CDK8, CDK9, CDKL1, CDKL2, CDKL3, CDKL5, CDO1, CEACAM1, CEACAM5, CELA1, CES1, CES2, CFB, CFL1, CFTR, CGA, CHD1, CHEK1, CHEK2, CHM, CHRFAM7A, CHRM1, CHRM2, CHRM3, CHRM4, CHRM5, CHRNA10, CHRNA2, CHRNA3, CHRNA4, CHRNA5, CHRNA6, CHRNA7, CHRNA9, CHRNB2, CHRNB3, CHRNB4, CHRNE, CHUK, CILK1, CISD1, CIT, CKB, CKM, CKMT1A, CKMT2, CLC, CLCNKA, CLEC3B, CLK1, CLK2, CLK3, CLK4, CLPB, CLPP, CLPS, CLPX, CMA1, CMAS, CMPK1, CNR1, CNR2, COL1A1, COL1A2, COL2A1, COL3A1, COMP, COMT, COPG1, COQ8A, COQ8B, COX4I1, COX5A, COX6A2, COX6B1, COX6C, COX7A1, COX7B, COX7C, COX8A, COXFA4, COXFA4L2, CP, CPA1, CPB1, CPE, CPOX, CPT1A, CPT2, CRAT, CRB2, CREB1, CRH, CROT, CRPPA, CRYBB1, CRYGD, CRYZ, CSAD, CSF1R, CSF2RA, CSF2RB, CSF3R, CSK, CSNK1A1, CSNK1A1L, CSNK1D, CSNK1E, CSNK1G1, CSNK1G2, CSNK1G3, CSNK2A1, CSNK2A2, CTBP1, CTH, CTLA4, CTNNB1, CTPS1, CTRB1, CTSA, CTSB, CTSD, CTSF, CTSG, CTSH, CTSK, CTSL, CTSS, CTSV, CUBN, CUL9, CUTA, CXCL1, CXCL12, CXCL8, CXCL9, CXCR1, CXCR4, CYB5A, CYB5R3, CYC1, CYCS, CYGB, CYP11B1, CYP11B2, CYP17A1, CYP19A1, CYP1A1, CYP1A2, CYP1B1, CYP2A6, CYP2B6, CYP2C19, CYP2C8, CYP2C9, CYP2D6, CYP2E1, CYP2J2, CYP3A4, CYP3A5, CYP51A1, CYRIB, CYSLTR1, CYSLTR2, CYTH2, DAGLA, DAGLB, DAO, DAPK1, DAPK2, DAPK3, DAPP1, DARS1, DARS2, DBH, DBNL, DCD, DCK, DCLK1, DCLK2, DCLK3, DCPS, DCTD, DCXR, DDAH1, DDAH2, DDC, DDR1, DDR2, DDX6, DECR1, DEFA1, DGKA, DGKD, DGKG, DHCR7, DHFR, DHFR2, DHODH, DHPS, DHRS11, DHRS3, DHRS4, DHRS4L2, DLAT, DLD, DLK1, DMPK, DNMT1, DNPEP, DPP4, DPP6, DPP7, DPP8, DPP9, DPYD, DRD1, DRD2, DRD3, DRD4, DRD5, DSTN, DSTYK, DUSP23, DYRK1A, DYRK1B, DYRK2, DYRK3, DYRK4, EARS2, EBP, EBPL, ECE1, ECE2, ECI1, ECI2, EDA, EDNRA, EDNRB, EEF2, EFL1, EGF, EGFR, EGLN1, EGLN2, EGLN3, EHHADH, EIF2AK1, EIF2AK2, EIF2AK4, EIF4E, ELANE, ELN, ELOVL4, ENO1, ENPEP, ENPP1, EPAS1, EPHA1, EPHA2, EPHA3, EPHA4, EPHA5, EPHA6, EPHA7, EPHA8, EPHB1, EPHB2, EPHB3, EPHB4, EPHB6, EPHX2, EPRS1, EPX, ERBB2, ERBB3, ERBB4, ERN1, ERVW-1, ESD, ESR1, ESR2, ESRRA, ESRRB, ESRRG, ETFDH, F10, F11, F13A1, F2, F2R, F3, F5, F7, F8, F9, FAAH, FABP1, FABP2, FABP3, FABP4, FABP5, FABP6, FADS1, FADS2, FAP, FARS2, FARSA, FARSB, FASN, FBN2, FBP1, FBP2, FCER1A, FCER1G, FCER2, FCGR1A, FCGR2A, FCGR2B, FCGR2C, FCGR3A, FCGR3B, FDFT1, FDPS, FECH, FER, FES, FFAR1, FFAR4, FGA, FGB, FGF1, FGF2, FGF4, FGFR1, FGFR2, FGFR3, FGFR4, FGG, FGR, FKBP1A, FLT1, FLT3, FLT4, FNTA, FNTB, FOLH1, FOS, FPGS, FPR1, FRK, FSHR, FTCD, FTH1, FTL, FTO, FUCA1, FURIN, FXYD2, FYN, G6PD, GAA, GABBR1, GABBR2, GABRA1, GABRA2, GABRA3, GABRA4, GABRA5, GABRA6, GABRB1, GABRB2, GABRB3, GABRD, GABRE, GABRG1, GABRG2, GABRG3, GABRP, GABRQ, GABRR1, GABRR2, GABRR3, GAD1, GAD2, GADL1, GAK, GALE, GALK1, GALM, GALT, GAMT, GAPDH, GAPDHS, GARS1, GART, GATB, GATM, GBA1, GBA2, GC, GCA, GCAT, GCDH, GCGR, GCH1, GCK, GCLC, GCLM, GCSH, GET3, GFER, GFUS, GGCX, GGPS1, GGT1, GHR, GJA1, GLA, GLDC, GLI1, GLI2, GLIPR2, GLO1, GLP1R, GLP2R, GLRA1, GLRA2, GLRA3, GLRB, GLRX, GLRX2, GLS, GLS2, GLTP, GLUD1, GLUD2, GLUL, GLYAT, GLYATL1, GLYATL2, GM2A, GMDS, GMPR, GMPS, GNAS, GNAT1, GNB1, GNG2, GNGT1, GNMT, GNPDA1, GNPTAB, GNRHR, GOT1, GOT2, GP1BA, GP9, GPBAR1, GPD1, GPER1, GPHN, GPI, GPR17, GPR18, GPR183, GPR35, GPR55, GPRC5A, GPT, GPT2, GPX1, GPX2, GPX3, GPX4, GPX5, GPX6, GPX7, GPX8, GRIA1, GRIA2, GRIA3, GRIA4, GRID1, GRID2, GRIK1, GRIK2, GRIK3, GRIK4, GRIK5, GRIN1, GRIN2A, GRIN2B, GRIN2C, GRIN2D, GRIN3A, GRIN3B, GRK1, GRK2, GRK3, GRK4, GRK7, GRM1, GRM2, GRM3, GRM4, GRM5, GRM6, GRM7, GRM8, GSK3A, GSK3B, GSN, GSR, GSS, GSTA1, GSTA2, GSTA3, GSTA4, GSTA5, GSTK1, GSTM1, GSTM2, GSTM3, GSTM4, GSTM5, GSTO1, GSTO2, GSTP1, GSTT1, GSTZ1, GUCA1A, GUK1, GUSB, GZMB, H6PD, HADH, HADHA, HAGH, HAL, HAO1, HARS1, HASPIN, HBA1, HBB, HCAR2, HCAR3, HCK, HDAC1, HDAC10, HDAC11, HDAC2, HDAC3, HDAC4, HDAC5, HDAC6, HDAC7, HDAC8, HDAC9, HDC, HEMK1, HEXB, HGF, HHEX, HIBADH, HIBCH, HIF1A, HIF1AN, HINT1, HIPK1, HIPK2, HIPK3, HIPK4, HK1, HLA-A, HLA-B, HLA-DQA2, HLCS, HMGCR, HMOX1, HMOX2, HNF4A, HNF4G, HNMT, HNRNPA1, HPGD, HPGDS, HPN, HPRT1, HRAS, HRH1, HRH2, HRH3, HRH4, HS3ST3A1, HSD11B1, HSD11B2, HSD17B1, HSD17B10, HSD17B11, HSD17B2, HSD17B3, HSD17B4, HSD17B6, HSD17B7, HSD17B8, HSD3B1, HSD3B2, HSP90AA1, HSP90AB1, HSP90B1, HSPA1A, HSPA5, HSPA8, HSPB1, HSPG2, HTR1A, HTR1B, HTR1D, HTR1E, HTR1F, HTR2A, HTR2B, HTR2C, HTR3A, HTR3B, HTR4, HTR5A, HTR6, HTR7, HUNK, IARS1, IARS2, ICAM1, IDE, IDH1, IDH3A, IDH3B, IDH3G, IDI1, IDO1, IFNAR1, IFNAR2, IFNB1, IFNG, IFNGR1, IFNGR2, IGF1, IGF1R, IGF2R, IGFBP3, IGFBP7, IKBKB, IKBKE, IL12B, IL1B, IL2, IL2RA, IL2RB, IL2RG, IL3, IL3RA, IL5, IL6, IL6R, IMMT, IMPA1, IMPA2, IMPDH1, IMPDH2, INCENP, INHA, INMT, INPP1, INS, INSR, INSRR, IRAK1, IRAK3, IRAK4, IRS1, ISG20, ISYNA1, ITGA2B, ITGA4, ITGAL, ITGAV, ITGB1, ITGB2, ITGB3, ITK, ITPKA, ITPRID2, IVD, IYD, JAK1, JAK2, JAK3, JUN, KARS1, KAT2B, KCNA1, KCNA3, KCNA5, KCNC4, KCND2, KCND3, KCNE1, KCNH2, KCNH6, KCNH7, KCNJ1, KCNJ11, KCNJ12, KCNJ3, KCNJ5, KCNJ6, KCNJ8, KCNK1, KCNK2, KCNK3, KCNK6, KCNK9, KCNMA1, KCNMB1, KCNMB2, KCNMB3, KCNMB4, KCNN1, KCNN2, KCNN3, KCNN4, KCNQ1, KCNQ2, KCNQ3, KCNQ4, KCNQ5, KCNT1, KDM1A, KDM4E, KDM5D, KDR, KIF11, KIF1A, KIF5B, KIT, KLK1, KLK6, KLKB1, KRAS, KRT7, KRT8, KYAT1, KYAT3, KYNU, L3HYPDH, L3MBTL1, LAP3, LARS1, LARS2, LATS1, LATS2, LCK, LCMT1, LCMT2, LCN2, LCT, LCTL, LDHA, LDHAL6A, LDHAL6B, LDHB, LDHC, LDLR, LGALS2, LGALS7, LGSN, LHCGR, LIG1, LIG3, LIMK1, LIMK2, LIPF, LIPJ, LMAN1, LPA, LRAT, LRP1, LRP2, LRRCC1, LRRK2, LSS, LTA, LTA4H, LTB4R, LTC4S, LTF, LTK, LY96, LYN, LYPLA1, LYPLA2, MAF, MAK, MAN1B1, MAN2A1, MAN2B1, MAN2C1, MAOA, MAOB, MAP1A, MAP2, MAP2K1, MAP2K2, MAP2K3, MAP2K4, MAP2K5, MAP2K6, MAP2K7, MAP3K1, MAP3K10, MAP3K11, MAP3K12, MAP3K13, MAP3K15, MAP3K19, MAP3K2, MAP3K20, MAP3K3, MAP3K4, MAP3K7, MAP3K8, MAP3K9, MAP4K1, MAP4K2, MAP4K3, MAP4K4, MAP4K5, MAPK1, MAPK10, MAPK11, MAPK12, MAPK13, MAPK14, MAPK15, MAPK3, MAPK4, MAPK6, MAPK7, MAPK8, MAPK8IP1, MAPK9, MAPKAPK2, MAPKAPK3, MAPKAPK5, MAPT, MARK1, MARK2, MARK3, MARK4, MAST1, MAT1A, MAT2A, MATK, MATN1, MC2R, MCCC1, MCCC2, MCFD2, MDH1, MDH2, ME1, ME2, ME3, MED1, MELK, MERTK, MET, METAP1, METAP2, MGAM, MGLL, MGMT, MGST1, MGST2, MGST3, MIF, MINK1, MKNK1, MKNK2, MMAA, MMAB, MMACHC, MME, MMP1, MMP10, MMP11, MMP12, MMP13, MMP14, MMP15, MMP16, MMP17, MMP19, MMP2, MMP20, MMP21, MMP23B, MMP24, MMP25, MMP26, MMP27, MMP28, MMP3, MMP7, MMP8, MMP9, MMUT, MOCOS, MPO, MPST, MR1, MRS2, MRTFA, MS4A1, MS4A2, MSMO1, MSRA, MST1R, MT-CO2, MT3, MTAP, MTFMT, MTHFD1, MTHFD2, MTHFR, MTNR1A, MTNR1B, MTOR, MTR, MTRR, MTTP, MUC2, MUSK, MVK, MYH14, MYH7, MYL12A, MYL6B, MYLK, MYLK2, MYLK3, MYLK4, MYO3A, MYO3B, MYT1, NADSYN1, NAE1, NAGK, NAGLU, NAGPA, NAGS, NARS1, NARS2, NCOA1, NCOA2, NCOA5, NCOR1, NCOR2, NDE1, NDST1, NDUFA1, NDUFA10, NDUFA11, NDUFA12, NDUFA13, NDUFA2, NDUFA3, NDUFA5, NDUFA6, NDUFA7, NDUFA8, NDUFA9, NDUFAB1, NDUFB1, NDUFB10, NDUFB2, NDUFB3, NDUFB4, NDUFB5, NDUFB6, NDUFB7, NDUFB8, NDUFB9, NDUFC1, NDUFC2, NDUFS1, NDUFS2, NDUFS3, NDUFS4, NDUFS5, NDUFS6, NDUFS7, NDUFS8, NDUFV1, NDUFV2, NDUFV3, NEIL1, NEK1, NEK11, NEK2, NEK3, NEK4, NEK5, NEK6, NEK7, NEK9, NEU1, NEU2, NEU3, NFE2L1, NFKB1, NFKB2, NFS1, NGB, NGF, NID1, NIM1K, NISCH, NLK, NME1, NME2, NMNAT1, NMNAT3, NMT1, NMT2, NNMT, NNT, NOC2L, NOS1, NOS2, NOS3, NOX4, NPBWR1, NPC1L1, NPM1, NPPB, NPR3, NPSR1, NPTXR, NPY, NPY1R, NPY2R, NQO1, NQO2, NR0B1, NR0B2, NR1H2, NR1H3, NR1H4, NR1I2, NR1I3, NR3C1, NR3C2, NRIP1, NRP1, NSDHL, NT5C2, NT5E, NTRK1, NTRK2, NTRK3, NTSR2, NUAK1, NUAK2, NUCB1, NUDT9, OAT, OAZ1, OAZ2, OAZ3, ODC1, OGDH, OGFOD1, OGFOD2, OPLAH, OPRD1, OPRK1, OPRL1, OPRM1, OTC, OXCT1, OXCT2, OXER1, OXSR1, OXT, OXTR, P2RX1, P2RX3, P2RX4, P2RY1, P2RY11, P2RY12, P2RY2, P2RY4, P3H1, P3H2, P3H3, P4HA1, P4HA2, P4HTM, PADI1, PADI2, PADI3, PADI4, PADI6, PAEP, PAFAH1B3, PAH, PAICS, PAK1, PAK2, PAK3, PAK4, PAK5, PAK6, PAM, PANX1, PAPSS1, PARK7, PARP1, PARP15, PARP2, PARP3, PARS2, PBRM1, PC, PCCA, PCCB, PCDH8, PCK1, PCMT1, PCSK1, PCSK2, PCSK7, PCYT1A, PCYT1B, PDC, PDE10A, PDE11A, PDE1A, PDE1B, PDE2A, PDE3A, PDE3B, PDE4A, PDE4B, PDE4C, PDE4D, PDE5A, PDE6C, PDE6D, PDE6G, PDE6H, PDE7A, PDE7B, PDE8A, PDE8B, PDE9A, PDF, PDGFRA, PDGFRB, PDHA1, PDHA2, PDHB, PDK1, PDK2, PDK3, PDK4, PDP1, PDPK1, PDSS1, PDXDC1, PDXK, PDXP, PECR, PEPD, PF4, PFAS, PFKFB1, PFKFB4, PFKM, PFN2, PGA3, PGD, PGGT1B, PGR, PHGDH, PHKG1, PHKG2, PHOSPHO1, PHYH, PHYKPL, PI4KB, PIGA, PIK3C2B, PIK3C2G, PIK3C3, PIK3CA, PIK3CB, PIK3CD, PIK3CG, PIK3R1, PIK3R2, PIK3R3, PIM1, PIM2, PIM3, PIN1, PIP4K2B, PIP4K2C, PIP5K1A, PIP5K1C, PIPOX, PISD, PKIA, PKLR, PKM, PKMYT1, PKN1, PKN2, PLA2G15, PLA2G1B, PLA2G2A, PLA2G2E, PLA2G4A, PLA2G6, PLA2G7, PLAT, PLAU, PLAUR, PLCL1, PLD1, PLD2, PLEKHA1, PLEKHA4, PLG, PLK1, PLK2, PLK3, PLK4, PLOD1, PLOD2, PLOD3, PLPBP, PMAIP1, PMP2, PMS2, PNLIP, PNLIPRP2, PNMT, PNP, PNPO, POLA1, POLA2, POLE, POLE2, POLE3, POLE4, POMC, PON1, POR, PPARA, PPARD, PPARG, PPAT, PPCDC, PPIA, PPIB, PPIC, PPIF, PPIG, PPIH, PPP1CA, PPP2CA, PPP2CB, PPP2R1A, PPP2R2A, PPP2R5C, PPP3CA, PPP3R1, PPP3R2, PPP4C, PRCP, PRDX2, PRDX5, PRDX6, PREP, PRG2, PRKAA1, PRKAA2, PRKAB1, PRKAB2, PRKACA, PRKACB, PRKAR1A, PRKCA, PRKCB, PRKCD, PRKCE, PRKCG, PRKCH, PRKCI, PRKCQ, PRKCZ, PRKD1, PRKD3, PRKDC, PRKG1, PRKG2, PRKX, PRLR, PRNP, PROC, PROCR, PRODH, PROS1, PROZ, PRP4K, PRPF4, PRSS1, PRSS3, PRUNE1, PSAT1, PSMA1, PSMA2, PSMA3, PSMA4, PSMA5, PSMA6, PSMA7, PSMB1, PSMB2, PSMB3, PSMB4, PSMB5, PSMB6, PSMB7, PSMB8, PSMD1, PSMD14, PSMD2, PTAFR, PTCRA, PTDSS1, PTDSS2, PTGDR, PTGDR2, PTGER1, PTGER2, PTGER3, PTGER4, PTGES, PTGFR, PTGIR, PTGIS, PTGR1, PTGR2, PTGS1, PTGS2, PTH, PTK2, PTK2B, PTK6, PTP4A3, PTPN1, PTPN2, PTPN4, PTPN6, PTPRA, PTPRB, PTPRE, PTPRS, PVR, PYCR1, PYCR2, PYGB, PYGL, PYGM, QDPR, QPCT, QPRT, RAB6A, RAB9A, RABGGTA, RABGGTB, RAC1, RAD51, RAF1, RAMP1, RAMP2, RAMP3, RAP2A, RARA, RARB, RARG, RARRES1, RB1, RBKS, RBM14, RBP1, RBP3, RBP4, RCVRN, RDH11, RDH12, RDH13, RDH14, RDH5, RDH8, REG1A, RELA, REN, RENBP, RET, RETSAT, RFK, RFXANK, RHO, RHOA, RHOB, RIDA, RIOK1, RIOK2, RIOK3, RIPK1, RIPK2, RIPK4, RLBP1, RNASE1, RNASE2, RNASE3, RNASE4, ROCK1, ROCK2, RORA, RORB, RORC, ROS1, RPIA, RPL10L, RPL11, RPL13A, RPL15, RPL19, RPL23, RPL23A, RPL26L1, RPL3, RPL37, RPL5, RPL8, RPLP2, RPS6KA1, RPS6KA2, RPS6KA3, RPS6KA4, RPS6KA5, RPS6KA6, RPS6KB1, RRM1, RRM2, RRM2B, RSL24D1, RTCA, RTN4R, RXRA, RXRB, RXRG, RYR1, S100A1, S100A11, S100A12, S100A13, S100A2, S100A4, S100A7, S100B, S100G, S100P, S1PR1, S1PR3, S1PR4, S1PR5, SAA1, SARS1, SAT1, SBK1, SBK3, SCARB1, SCN10A, SCN11A, SCN1A, SCN1B, SCN2A, SCN2B, SCN3A, SCN3B, SCN4A, SCN4B, SCN5A, SCN9A, SCNN1A, SCNN1B, SCNN1D, SCNN1G, SCPEP1, SDC2, SDHA, SDHB, SDHC, SDHD, SDS, SDSL, SEC14L2, SEC14L3, SEC14L4, SELE, SELP, SEPSECS, SERPINA1, SERPINA5, SERPINB2, SERPINB5, SERPINB6, SERPINC1, SERPIND1, SERPINE1, SETD7, SF3B3, SFRP1, SFTPD, SGK1, SGK3, SGPL1, SHBG, SHC1, SHH, SHMT1, SHMT2, SI, SIGLEC7, SIGMAR1, SIK1, SIK2, SIK3, SIRT2, SIRT5, SKP1, SLC10A1, SLC10A2, SLC15A2, SLC19A1, SLC1A1, SLC22A1, SLC22A11, SLC22A2, SLC22A3, SLC22A6, SLC22A8, SLC29A1, SLC2A1, SLC47A1, SLC47A2, SLC5A1, SLC5A11, SLC5A2, SLC5A4, SLC6A1, SLC6A11, SLC6A15, SLC6A2, SLC6A3, SLC6A4, SLC7A11, SLCO1B1, SLCO1B3, SLCO2A1, SLCO2B1, SLK, SMO, SMOX, SMPD1, SMPD3, SMPD4, SMS, SNAP25, SNRK, SNRPA, SNU13, SOAT1, SOD1, SORD, SPIRE2, SPR, SPTLC1, SPTLC2, SPTLC3, SRC, SRD5A1, SRD5A2, SREBF2, SRMS, SRPK1, SRPK2, SRPK3, SRR, SST, SSTR1, SSTR2, SSTR5, ST14, STAT5B, STK10, STK11, STK16, STK17A, STK17B, STK24, STK25, STK26, STK3, STK32A, STK32B, STK33, STK35, STK36, STK38, STK38L, STK39, STK4, STMN4, STS, SUCLA2, SUCLG1, SUCLG2, SUCNR1, SULT1A1, SULT1B1, SULT1E1, SULT2A1, SULT2B1, SUOX, SV2A, SYK, SYNC, SYT2, SYTL4, TAAR1, TAAR6, TACR1, TACR3, TAOK1, TAOK2, TAOK3, TAP1, TARS1, TARS2, TAT, TBK1, TBX22, TBXA2R, TBXAS1, TCN1, TEC, TEK, TESK1, TF, TFPI, TGFBR1, TGFBR2, TGM2, TGM3, TH, THBD, THNSL1, THRA, THRB, TIE1, TK1, TKTL1, TLK1, TLK2, TLR2, TLR4, TLR7, TLR8, TLR9, TMLHE, TNF, TNFRSF1B, TNFSF11, TNFSF13B, TNIK, TNK1, TNK2, TNKS, TNKS2, TNNC1, TNNC2, TNNI3, TNNI3K, TOP1, TOP1MT, TOP2A, TOP2B, TPCN2, TPH1, TPI1, TPMT, TPO, TPR, TPSB2, TPSG1, TRAPPC1, TRAPPC2, TRAPPC3, TRAPPC4, TRAPPC5, TRAPPC6A, TRAPPC6B, TRDMT1, TREM1, TRIM13, TRPA1, TRPM2, TRPM4, TRPM8, TRPV1, TRPV3, TSPO, TSSK1B, TST, TTK, TTR, TUBA1A, TUBA1B, TUBA1C, TUBA3C, TUBA4A, TUBA8, TUBB, TUBB1, TUBB2B, TUBB3, TUBB4A, TUBB4B, TUBD1, TUBE1, TUBG1, TXK, TXNDC12, TXNRD1, TYK2, TYMS, TYR, TYRO3, UAP1, UCK2, UGDH, ULK1, ULK2, ULK3, UPRT, UQCR10, UQCR11, UQCRB, UQCRC1, UQCRC2, UQCRFS1, UQCRH, UQCRQ, UTP25, VAMP1, VAMP2, VARS1, VCAM1, VDAC1, VDAC2, VDAC3, VDR, VEGFA, VKORC1, VKORC1L1, VRK2, VTN, VWF, WARS1, WARS2, WDFY2, WEE1, WEE2, XDH, XPNPEP2, XRCC4, XYLB, YARS1, YARS2, YES1, YME1L1, ZAP70
Column: 12859_2025_6237_MOESM3_ESM.xls-Sheet1-Gene_Name

Paper: PMC12317455 (part 2 of 2)
